Paper: PMC6688107
Gene lists read by software from the paper's tables and supplementary files (Rummagene). Names were converted to human gene symbols, whatever the organism studied; row order is not kept.

Column: fgene-10-00425.nxml--Gene
Caption: conditions occurred once in a single family only. All diagnosed families are described in **Table 2**  Resolved 13 families- summary of main US findings, WES results and final molecular diagnosisEVC2TCTN2LMOD3BMPERFKBP14PIGNCPT2B3GALNT2MED12GLI3COL1A2TCF4
Genes (12): B3GALNT2 COL1A2 TCF4 BMPER CPT2 FKBP14 PIGN GLI3 LMOD3 EVC2 TCTN2 MED12
